Paper: PMC7893081
Gene lists read by software from the paper's tables and supplementary files (Rummagene). Names were converted to human gene symbols, whatever the organism studied; row order is not kept.

Column: main.nxml--Substrate
Caption: kinase activities for those diseases caused by dysregulation of ubiquitination substrates (Fig. 2B and **Table 3**)  Summary of tumor therapies based on the kinases which regulate the crosstalk between phosphorylation and ubiquitinationCDK4/6EGFAKTPKM2CKIERKPKCδ
Genes (5): PYGO2, ERG, SPOP, BCL2, FBXW7

Column: main.nxml--Kinase
Genes (5): EGF, PRRT2, AKT1, CHKA, PKM
